Paper: PMC5397694
Gene lists read by software from the paper's tables and supplementary files (Rummagene). Names were converted to human gene symbols, whatever the organism studied; row order is not kept.

Column: 13072_2017_123_MOESM8_ESM.xlsx-HM450K_BisOxBis_Brain-Amplicon
Caption: of λDNA was amplified using following primers: forward 5′-TTTGGGTTATGTAAGTTGATTTTATG-3′ and reverse 5′-CACCCTACTTACTAAAATTTACACC-3′ (Additional file **8**)  Additional file 8. Table S2. Primers
Genes (7): CAMK2B, LSP1, MAP1LC3B2, PEG10, PERM1, SFRP2, SLC12A6
